Source: Rummagene, which extracts columns of genes from supplementary tables. Genes are given as human symbols even where the study used another organism, and not in the table's order.

Genes (6): BGLAP, BGN, BMP4, ESR1, PRLR, RUNX2
Column: 1471-2164-6-46.nxml--GENE
Caption: number of sequences, cellular function, mutations (OMIM), and involvement in differentiation or diseases (Fig. **2**)  Detailed information related to genes in osteogenic differentiationBGLAPBGNBMP4CBFA1ESR1PRLR

Paper: PMC1087840
